Paper: PMC7003490
Source: Rummagene, which extracts columns of genes from supplementary tables. Genes are given as human symbols even where the study used another organism, and not in the table's order.

Column: 13072_2020_327_MOESM1_ESM.docx-4-K562_1
Caption: In this study, we used gene expression quantified from RNA-seq data and DNase**1**  Additional file 1. Additional tables and figures
Genes (20): CTCFL, ETV5, HMGA1, JUND, KLF7, MECP2, MZF1, NFIX, NKX2-5, PITX2, RAD21, REST, RHOXF1, SMAD1, SP1, TCF12, TEAD2, TFDP1, THAP1, YY1

Column: 13072_2020_327_MOESM1_ESM.docx-4-HCT_1
Caption: In this study, we used gene expression quantified from RNA-seq data and DNase**1**  Additional file 1. Additional tables and figures
Genes (18): AR, CTCF, CTCFL, EGR1, FOXC1, GABPA, HSF1, INSM1, KLF14, MNT, MZF1, NR2C2, SP2, SRF, TCF3, THAP1, XBP1, ZNF354C

Column: 13072_2020_327_MOESM1_ESM.docx-4-Jurkat_1
Caption: In this study, we used gene expression quantified from RNA-seq data and DNase**1**  Additional file 1. Additional tables and figures
Genes (16): ASCL1, CTCFL, CUX2, E2F6, ELK4, ETV5, HOXA5, NRF1, REST, RUNX3, SRY, TCF7L2, TFDP1, THAP1, YY1, YY2
